Paper: PMC7610690 (part 3 of 3)
Gene lists read by software from the paper's tables and supplementary files (Rummagene). Names were converted to human gene symbols, whatever the organism studied; row order is not kept.

Column: EMS85527-supplement-Supplementary_tables.xls-Supplementary_Table_4-Unnamed_152
Caption: cancer, which shows long latency periods before relapse27 (Fig. 3d – genes listed in **Supplementary Table 1**)
Genes (11): SMPD3 TBCA ODC1 DEPDC1 EPB41L5 PHTF2 SERPINB5 VDR S100A9 PLAU RNF34

Column: EMS85527-supplement-Supplementary_tables.xls-Supplementary_Table_4-Unnamed_153
Caption: cancer, which shows long latency periods before relapse27 (Fig. 3d – genes listed in **Supplementary Table 1**)
Genes (12): SESN2 PIN1 NT5M CARS1 SLC16A6 CXCL8 HPGD MFAP5 VGLL3 MAT2B CLIC2 FAM111A

Column: EMS85527-supplement-Supplementary_tables.xls-Supplementary_Table_4-Unnamed_154
Caption: cancer, which shows long latency periods before relapse27 (Fig. 3d – genes listed in **Supplementary Table 1**)
Genes (12): MCM4 MAP3K8 WNT5B NCAPG2 SGO2 MALSU1 FZD10 CDCA7 SPARC PKN3 RHOC SFN

Column: EMS85527-supplement-Supplementary_tables.xls-Supplementary_Table_4-Unnamed_155
Caption: cancer, which shows long latency periods before relapse27 (Fig. 3d – genes listed in **Supplementary Table 1**)
Genes (12): PLCL2 PILRA MCM5 GNL3L WNT7B SLC16A3 LRP8 COL4A1 TMEM106C ALDH2 TUBB4B FZD4

Column: EMS85527-supplement-Supplementary_tables.xls-Supplementary_Table_4-Unnamed_156
Caption: cancer, which shows long latency periods before relapse27 (Fig. 3d – genes listed in **Supplementary Table 1**)
Genes (11): SLC20A1 H2AX SLC7A8 TRIM6 MCM6 GAPDH ZNF419 ZBTB24 PKMYT1 CDKN3 PLXND1

Column: EMS85527-supplement-Supplementary_tables.xls-Supplementary_Table_4-Unnamed_157
Caption: cancer, which shows long latency periods before relapse27 (Fig. 3d – genes listed in **Supplementary Table 1**)
Genes (10): POLE NECTIN4 PIEZO1 FBN2 CFI RFC4 CEP152 CLEC4E SLC2A3 MIS12

Column: EMS85527-supplement-Supplementary_tables.xls-Supplementary_Table_4-Unnamed_158
Caption: cancer, which shows long latency periods before relapse27 (Fig. 3d – genes listed in **Supplementary Table 1**)
Genes (10): PLA2G7 PHF19 NUF2 NDOR1 SLC46A3 MMP14 KRT13 HMMR POLE2 SLC9A1

Column: EMS85527-supplement-Supplementary_tables.xls-Supplementary_Table_4-Unnamed_159
Caption: cancer, which shows long latency periods before relapse27 (Fig. 3d – genes listed in **Supplementary Table 1**)
Genes (10): E2F8 TNFAIP6 PLPP3 MRPL57 COL4A4 GALNT15 SMTN USP46 RPL35A FAM219A

Column: EMS85527-supplement-Supplementary_tables.xls-Supplementary_Table_4-Unnamed_160
Caption: cancer, which shows long latency periods before relapse27 (Fig. 3d – genes listed in **Supplementary Table 1**)
Genes (9): SOCS1 ATAD2 RBL1 RPS21 RFC4 ZC2HC1C MRPL12 SOX4 BIRC5

Column: EMS85527-supplement-Supplementary_tables.xls-Supplementary_Table_4-Unnamed_161
Caption: cancer, which shows long latency periods before relapse27 (Fig. 3d – genes listed in **Supplementary Table 1**)
Genes (10): SPRY4 TMSB15A RAD51 PIK3C2B CDT1 NIFK SOHLH2 MRPL17 TRAPPC5 PSIP1

Column: EMS85527-supplement-Supplementary_tables.xls-Supplementary_Table_4-Unnamed_162
Caption: cancer, which shows long latency periods before relapse27 (Fig. 3d – genes listed in **Supplementary Table 1**)
Genes (10): RFC3 ZNF593 IL18R1 MTIF3 MRPL18 STX1A CENPK ANKEF1 SPRR1A PXMP2

Column: EMS85527-supplement-Supplementary_tables.xls-Supplementary_Table_4-Unnamed_163
Caption: cancer, which shows long latency periods before relapse27 (Fig. 3d – genes listed in **Supplementary Table 1**)
Genes (9): COL5A3 TIMM13 SPATA6L TBX3 EHF MRPL49 FOXM1 RAB26 GJA5

Column: EMS85527-supplement-Supplementary_tables.xls-Supplementary_Table_4-Unnamed_164
Caption: cancer, which shows long latency periods before relapse27 (Fig. 3d – genes listed in **Supplementary Table 1**)
Genes (9): NEIL3 PPFIBP1 PMP22 TCF7L2 MT1X VPS13D MRPS12 DTL ROR1

Column: EMS85527-supplement-Supplementary_tables.xls-Supplementary_Table_4-Unnamed_165
Caption: cancer, which shows long latency periods before relapse27 (Fig. 3d – genes listed in **Supplementary Table 1**)
Genes (9): RECQL4 INHBB MT2A TFPI2 FYN IBA57 PLEC KDM4D MRPS34

Column: EMS85527-supplement-Supplementary_tables.xls-Supplementary_Table_4-Unnamed_166
Caption: cancer, which shows long latency periods before relapse27 (Fig. 3d – genes listed in **Supplementary Table 1**)
Genes (8): FGF9 TMEM158 TGFA BRCA1 FOLR3 PPM1L RPS27A MRPS35

Column: EMS85527-supplement-Supplementary_tables.xls-Supplementary_Table_4-Unnamed_167
Caption: cancer, which shows long latency periods before relapse27 (Fig. 3d – genes listed in **Supplementary Table 1**)
Genes (8): RPA1 CHMP4B ATP5ME F3 TIMP1 EZR MRPS28 SAMD4B

Column: EMS85527-supplement-Supplementary_tables.xls-Supplementary_Table_4-Unnamed_168
Caption: cancer, which shows long latency periods before relapse27 (Fig. 3d – genes listed in **Supplementary Table 1**)
Genes (9): CBS SELENOP LYN RRAGD ZSCAN2 GMNN TNFRSF10A CCNA2 MRPS30

Column: EMS85527-supplement-Supplementary_tables.xls-Supplementary_Table_4-Unnamed_169
Caption: cancer, which shows long latency periods before relapse27 (Fig. 3d – genes listed in **Supplementary Table 1**)
Genes (9): TNFRSF10B CYBA RTN4R ING3 VSNL1 MSH4 ZHX2 NAV1 PRDM11

Column: EMS85527-supplement-Supplementary_tables.xls-Supplementary_Table_4-Unnamed_170
Caption: cancer, which shows long latency periods before relapse27 (Fig. 3d – genes listed in **Supplementary Table 1**)
Genes (8): ASF1B ADGB CENPW ATP4B TNFRSF12A MTHFD1 RUNX3 OST4

Column: EMS85527-supplement-Supplementary_tables.xls-Supplementary_Table_4-Unnamed_171
Caption: cancer, which shows long latency periods before relapse27 (Fig. 3d – genes listed in **Supplementary Table 1**)
Genes (9): ROS1 UBE3D CBLC KRT16 MUS81 TOB1 AREG TTK SCN8A

Column: EMS85527-supplement-Supplementary_tables.xls-Supplementary_Table_4-Unnamed_172
Caption: cancer, which shows long latency periods before relapse27 (Fig. 3d – genes listed in **Supplementary Table 1**)
Genes (9): FAM234B BORA ANLN TOP1 NEMF RPL28 MUTYH PPP4R4 CXCL2

Column: EMS85527-supplement-Supplementary_tables.xls-Supplementary_Table_4-Unnamed_173
Caption: cancer, which shows long latency periods before relapse27 (Fig. 3d – genes listed in **Supplementary Table 1**)
Genes (9): CLCA2 TSHZ1 CENPE RAD51 DZIP1L TSC22D1 SLC5A7 ABCC10 NACA

Column: EMS85527-supplement-Supplementary_tables.xls-Supplementary_Table_4-Unnamed_174
Caption: cancer, which shows long latency periods before relapse27 (Fig. 3d – genes listed in **Supplementary Table 1**)
Genes (9): SHCBP1 ZNF333 SPAG1 CTU2 TUBA4A SFMBT1 NUCLEOLIN BTG4 KIF13B

Column: EMS85527-supplement-Supplementary_tables.xls-Supplementary_Table_4-Unnamed_175
Caption: cancer, which shows long latency periods before relapse27 (Fig. 3d – genes listed in **Supplementary Table 1**)
Genes (9): MYOT SH3BGR CST6 CDC7 SKA1 CSGALNACT1 UAP1 ETNPPL CLN5

Column: EMS85527-supplement-Supplementary_tables.xls-Supplementary_Table_4-Unnamed_176
Caption: cancer, which shows long latency periods before relapse27 (Fig. 3d – genes listed in **Supplementary Table 1**)
Genes (9): NDOR1 APOL2 SHANK3 RTKN2 ISG20 ULBP2 KLK7 SHC4 HSP90B1

Column: EMS85527-supplement-Supplementary_tables.xls-Supplementary_Table_4-Unnamed_177
Caption: cancer, which shows long latency periods before relapse27 (Fig. 3d – genes listed in **Supplementary Table 1**)
Genes (9): NDUFA13 SERPINE1 DNAJC6 MAOA VGLL3 UPP1 PPHLN1 SIX5 LRRC3

Column: EMS85527-supplement-Supplementary_tables.xls-Supplementary_Table_4-Unnamed_178
Caption: cancer, which shows long latency periods before relapse27 (Fig. 3d – genes listed in **Supplementary Table 1**)
Genes (8): NDUFS1 VEGFA NCR2 PPIA PCDH7 SPAG5 PDK4 SLC16A6

Column: EMS85527-supplement-Supplementary_tables.xls-Supplementary_Table_4-Unnamed_179
Caption: cancer, which shows long latency periods before relapse27 (Fig. 3d – genes listed in **Supplementary Table 1**)
Genes (9): NXT1 SELENBP1 CDCA7L SLC25A12 ARHGAP28 ZBED2 PCDHB1 PRTFDC1 NDUFS6

Column: EMS85527-supplement-Supplementary_tables.xls-Supplementary_Table_4-Unnamed_180
Caption: cancer, which shows long latency periods before relapse27 (Fig. 3d – genes listed in **Supplementary Table 1**)
Genes (9): ZFP36 PSMD4 SLC27A3 BDP1 PRR16 CLCA2 CTLA4 NFE2L1 GAS2L3

Column: EMS85527-supplement-Supplementary_tables.xls-Supplementary_Table_4-Unnamed_181
Caption: cancer, which shows long latency periods before relapse27 (Fig. 3d – genes listed in **Supplementary Table 1**)
Genes (9): SLC6A14 TP63 NFKBIL1 NHERF1 IL36A KIF11 CXADR LAMA3 TOP2A

Column: EMS85527-supplement-Supplementary_tables.xls-Supplementary_Table_4-Unnamed_182
Caption: cancer, which shows long latency periods before relapse27 (Fig. 3d – genes listed in **Supplementary Table 1**)
Genes (8): WDR4 NFYC GMDS MFAP5 FAM110C SOX12 LHFPL6 CDH16

Column: EMS85527-supplement-Supplementary_tables.xls-Supplementary_Table_4-Unnamed_183
Caption: cancer, which shows long latency periods before relapse27 (Fig. 3d – genes listed in **Supplementary Table 1**)
Genes (9): PCDH7 HNRNPU RPS19 NEURL1B FOXO4 UBASH3B LRRC8C NMD3 NIPA1

Column: EMS85527-supplement-Supplementary_tables.xls-Supplementary_Table_4-Unnamed_184
Caption: cancer, which shows long latency periods before relapse27 (Fig. 3d – genes listed in **Supplementary Table 1**)
Genes (8): COL4A3 NME1 TNS1 BCAP29 PIDD1 AKR1C3 TFAP2C SREBF1

Column: EMS85527-supplement-Supplementary_tables.xls-Supplementary_Table_4-Unnamed_185
Caption: cancer, which shows long latency periods before relapse27 (Fig. 3d – genes listed in **Supplementary Table 1**)
Genes (9): KCNN4 PLK4 MCAM NSUN5 SGPP2 CST3 SH2D5 SSX2IP MYL10

Column: EMS85527-supplement-Supplementary_tables.xls-Supplementary_Table_4-Unnamed_186
Caption: cancer, which shows long latency periods before relapse27 (Fig. 3d – genes listed in **Supplementary Table 1**)
Genes (7): SAMD8 NOP2 NEFL MED27 COL4A1 SAPCD2 GADD45A

Column: EMS85527-supplement-Supplementary_tables.xls-Supplementary_Table_4-Unnamed_187
Caption: cancer, which shows long latency periods before relapse27 (Fig. 3d – genes listed in **Supplementary Table 1**)
Genes (9): ISG15 SLC44A2 ZMYM5 ACACB NOP56 STXBP1 CENPF CLIP1 MFSD2A

Column: EMS85527-supplement-Supplementary_tables.xls-Supplementary_Table_4-Unnamed_188
Caption: cancer, which shows long latency periods before relapse27 (Fig. 3d – genes listed in **Supplementary Table 1**)
Genes (9): GAR1 CCL20 ARHGAP27 POLQ AGK ATP5PO OPLAH SMPX TAF4

Column: EMS85527-supplement-Supplementary_tables.xls-Supplementary_Table_4-Unnamed_189
Caption: cancer, which shows long latency periods before relapse27 (Fig. 3d – genes listed in **Supplementary Table 1**)
Genes (9): ZEB2 LRRFIP1 PPP1R3B RARRES1 NOLC1 RAD51AP1 BUB1B PRRG4 FAM174B

Column: EMS85527-supplement-Supplementary_tables.xls-Supplementary_Table_4-Unnamed_190
Caption: cancer, which shows long latency periods before relapse27 (Fig. 3d – genes listed in **Supplementary Table 1**)
Genes (8): NPM1 IFI27 OR1E1 POC1A GADD45GIP1 MYDGF TMOD2 PLK2

Column: EMS85527-supplement-Supplementary_tables.xls-Supplementary_Table_4-Unnamed_191
Caption: cancer, which shows long latency periods before relapse27 (Fig. 3d – genes listed in **Supplementary Table 1**)
Genes (7): NAALAD2 BANP NUP50 TPM1 TRIM3 ROMO1 COL12A1

Column: EMS85527-supplement-Supplementary_tables.xls-Supplementary_Table_4-Unnamed_192
Caption: cancer, which shows long latency periods before relapse27 (Fig. 3d – genes listed in **Supplementary Table 1**)
Genes (7): REEP1 BCAP31 UBE2T PDK4 PTHLH NUTF2 TRIM7

Column: EMS85527-supplement-Supplementary_tables.xls-Supplementary_Table_4-Unnamed_193
Caption: cancer, which shows long latency periods before relapse27 (Fig. 3d – genes listed in **Supplementary Table 1**)
Genes (8): NVL NDUFB2 SERPINH1 UGT8 KCNC2 ENTPD3 COL12A1 CD14

Column: EMS85527-supplement-Supplementary_tables.xls-Supplementary_Table_4-Unnamed_194
Caption: cancer, which shows long latency periods before relapse27 (Fig. 3d – genes listed in **Supplementary Table 1**)
Genes (8): HINT3 UBASH3B CYP39A1 TACC3 KRT7 PPP3CC CCNO OSGEP

Column: EMS85527-supplement-Supplementary_tables.xls-Supplementary_Table_4-Unnamed_195
Caption: cancer, which shows long latency periods before relapse27 (Fig. 3d – genes listed in **Supplementary Table 1**)
Genes (8): PAICS WNT5A U2AF2 CDH4 GMNN BDH2 DBF4 ING4

Column: EMS85527-supplement-Supplementary_tables.xls-Supplementary_Table_4-Unnamed_196
Caption: cancer, which shows long latency periods before relapse27 (Fig. 3d – genes listed in **Supplementary Table 1**)
Genes (8): MATR3 ZNF275 ATP5PF TK1 STK39 ST6GAL2 TFEB COL4A1

Column: EMS85527-supplement-Supplementary_tables.xls-Supplementary_Table_4-Unnamed_197
Caption: cancer, which shows long latency periods before relapse27 (Fig. 3d – genes listed in **Supplementary Table 1**)
Genes (8): NT5E CX3CL1 PASK MYBL2 ZDHHC11 ZNF367 S100A8 SERF2

Column: EMS85527-supplement-Supplementary_tables.xls-Supplementary_Table_4-Unnamed_198
Caption: cancer, which shows long latency periods before relapse27 (Fig. 3d – genes listed in **Supplementary Table 1**)
Genes (7): DSPP PCBP1 OIP5 EGLN3 ZWINT EIF6 PRSS23

Column: EMS85527-supplement-Supplementary_tables.xls-Supplementary_Table_4-Unnamed_199
Caption: cancer, which shows long latency periods before relapse27 (Fig. 3d – genes listed in **Supplementary Table 1**)
Genes (7): RAB15 CCNA2 PALMD RAD18 FYB1 PFN1 SELENOK

Column: EMS85527-supplement-Supplementary_tables.xls-Supplementary_Table_4-Unnamed_200
Caption: cancer, which shows long latency periods before relapse27 (Fig. 3d – genes listed in **Supplementary Table 1**)
Genes (7): WDR4 SHISA8 PRF1 SP110 AKR1C1 PCDH7 FERMT1

Column: EMS85527-supplement-Supplementary_tables.xls-Supplementary_Table_4-Unnamed_201
Caption: cancer, which shows long latency periods before relapse27 (Fig. 3d – genes listed in **Supplementary Table 1**)
Genes (6): JPH2 MYBL1 FAM50A PLA2G6 TRA FAM219A

Column: EMS85527-supplement-Supplementary_tables.xls-Supplementary_Table_4-Unnamed_202
Caption: cancer, which shows long latency periods before relapse27 (Fig. 3d – genes listed in **Supplementary Table 1**)
Genes (6): TPX2 ACKR1 GINS2 PDS5B PLEKHJ1 BCL11B

Column: EMS85527-supplement-Supplementary_tables.xls-Supplementary_Table_4-Unnamed_203
Caption: cancer, which shows long latency periods before relapse27 (Fig. 3d – genes listed in **Supplementary Table 1**)
Genes (6): ATP13A3 PLK4 GSN COL1A1 ALPK2 CDC42SE2

Column: EMS85527-supplement-Supplementary_tables.xls-Supplementary_Table_4-Unnamed_204
Caption: cancer, which shows long latency periods before relapse27 (Fig. 3d – genes listed in **Supplementary Table 1**)
Genes (7): SPRED1 PXDNL PLOD3 MCM10 NCR3LG1 KRT7 PCDHB14

Column: EMS85527-supplement-Supplementary_tables.xls-Supplementary_Table_4-Unnamed_205
Caption: cancer, which shows long latency periods before relapse27 (Fig. 3d – genes listed in **Supplementary Table 1**)
Genes (7): ZBTB42 GNRHR MT1X PCDH17 UGCG ANKRD11 PMF1

Column: EMS85527-supplement-Supplementary_tables.xls-Supplementary_Table_4-Unnamed_206
Caption: cancer, which shows long latency periods before relapse27 (Fig. 3d – genes listed in **Supplementary Table 1**)
Genes (7): RAB31 PNN EML6 ODC1 FGF2 RICTOR RPSA

Column: EMS85527-supplement-Supplementary_tables.xls-Supplementary_Table_4-Unnamed_207
Caption: cancer, which shows long latency periods before relapse27 (Fig. 3d – genes listed in **Supplementary Table 1**)
Genes (7): PPIE CCNB2 HIC2 LRP8 C20orf173 FGL1 PNPLA2

Column: EMS85527-supplement-Supplementary_tables.xls-Supplementary_Table_4-Unnamed_208
Caption: cancer, which shows long latency periods before relapse27 (Fig. 3d – genes listed in **Supplementary Table 1**)
Genes (6): KCTD14 POLE4 CDC6 SRGN TEAD4 POLQ

Column: EMS85527-supplement-Supplementary_tables.xls-Supplementary_Table_4-Unnamed_209
Caption: cancer, which shows long latency periods before relapse27 (Fig. 3d – genes listed in **Supplementary Table 1**)
Genes (6): GNG5 TFDP1 POLH ATP13A4 SLC26A2 AXL

Column: EMS85527-supplement-Supplementary_tables.xls-Supplementary_Table_4-Unnamed_210
Caption: cancer, which shows long latency periods before relapse27 (Fig. 3d – genes listed in **Supplementary Table 1**)
Genes (7): TIAM1 RNF128 CEP78 POLR3B SORCS2 EXPH5 AP2S1

Column: EMS85527-supplement-Supplementary_tables.xls-Supplementary_Table_4-Unnamed_211
Caption: cancer, which shows long latency periods before relapse27 (Fig. 3d – genes listed in **Supplementary Table 1**)
Genes (6): WFDC5 SOD2 DGKZ POP7 OXLD1 EPB41L4A

Column: EMS85527-supplement-Supplementary_tables.xls-Supplementary_Table_4-Unnamed_212
Caption: cancer, which shows long latency periods before relapse27 (Fig. 3d – genes listed in **Supplementary Table 1**)
Genes (7): CKS2 FARP1 SERPINH1 TSPAN5 RPS16 IGFL1 PPAN

Column: EMS85527-supplement-Supplementary_tables.xls-Supplementary_Table_4-Unnamed_213
Caption: cancer, which shows long latency periods before relapse27 (Fig. 3d – genes listed in **Supplementary Table 1**)
Genes (6): SYTL4 TM6SF1 PIMREG HSP90B1 PPCS VSNL1

Column: EMS85527-supplement-Supplementary_tables.xls-Supplementary_Table_4-Unnamed_214
Caption: cancer, which shows long latency periods before relapse27 (Fig. 3d – genes listed in **Supplementary Table 1**)
Genes (7): POF1B SKP2 CTPS1 LGMN GPR137B ATP5MG PPID

Column: EMS85527-supplement-Supplementary_tables.xls-Supplementary_Table_4-Unnamed_215
Caption: cancer, which shows long latency periods before relapse27 (Fig. 3d – genes listed in **Supplementary Table 1**)
Genes (6): SERPINE1 TRIM5 PPP1R7 OPTN EPB41L2 KLK5

Column: EMS85527-supplement-Supplementary_tables.xls-Supplementary_Table_4-Unnamed_216
Caption: cancer, which shows long latency periods before relapse27 (Fig. 3d – genes listed in **Supplementary Table 1**)
Genes (6): RPL8 TMEM97 PTPA AP5Z1 CCN1 SNAI2

Column: EMS85527-supplement-Supplementary_tables.xls-Supplementary_Table_4-Unnamed_217
Caption: cancer, which shows long latency periods before relapse27 (Fig. 3d – genes listed in **Supplementary Table 1**)
Genes (6): SPARC APOL2 UNC5B RBCK1 PGF PRDX1

Column: EMS85527-supplement-Supplementary_tables.xls-Supplementary_Table_4-Unnamed_218
Caption: cancer, which shows long latency periods before relapse27 (Fig. 3d – genes listed in **Supplementary Table 1**)
Genes (6): PRKAB1 NUDT10 PALMD TNFAIP8 ESPL1 KLK6

Column: EMS85527-supplement-Supplementary_tables.xls-Supplementary_Table_4-Unnamed_219
Caption: cancer, which shows long latency periods before relapse27 (Fig. 3d – genes listed in **Supplementary Table 1**)
Genes (6): HSPA2 PRKD2 CENPL DNAH11 PRKDC PET100

Column: EMS85527-supplement-Supplementary_tables.xls-Supplementary_Table_4-Unnamed_220
Caption: cancer, which shows long latency periods before relapse27 (Fig. 3d – genes listed in **Supplementary Table 1**)
Genes (6): PRPF19 TNFSF10 IDH3G RRM2 FANCD2 KLF9

Column: EMS85527-supplement-Supplementary_tables.xls-Supplementary_Table_4-Unnamed_221
Caption: cancer, which shows long latency periods before relapse27 (Fig. 3d – genes listed in **Supplementary Table 1**)
Genes (6): P4HB FIGNL1 PRPF38B N4BP2L1 TBC1D24 SGK1

Column: EMS85527-supplement-Supplementary_tables.xls-Supplementary_Table_4-Unnamed_222
Caption: cancer, which shows long latency periods before relapse27 (Fig. 3d – genes listed in **Supplementary Table 1**)
Genes (5): CATSPERB COX6A1 PSAT1 SH3RF1 TAOK2

Column: EMS85527-supplement-Supplementary_tables.xls-Supplementary_Table_4-Unnamed_223
Caption: cancer, which shows long latency periods before relapse27 (Fig. 3d – genes listed in **Supplementary Table 1**)
Genes (5): PSME3 ANLN FABP5 CDC42SE1 CCND1

Column: EMS85527-supplement-Supplementary_tables.xls-Supplementary_Table_4-Unnamed_224
Caption: cancer, which shows long latency periods before relapse27 (Fig. 3d – genes listed in **Supplementary Table 1**)
Genes (5): NLE1 STMN1 ZNF608 PTBP1 KCNT2

Column: EMS85527-supplement-Supplementary_tables.xls-Supplementary_Table_4-Unnamed_225
Caption: cancer, which shows long latency periods before relapse27 (Fig. 3d – genes listed in **Supplementary Table 1**)
Genes (6): FEN1 PDZD2 AQP3 QTRT2 DDAH1 SSR4

Column: EMS85527-supplement-Supplementary_tables.xls-Supplementary_Table_4-Unnamed_226
Caption: cancer, which shows long latency periods before relapse27 (Fig. 3d – genes listed in **Supplementary Table 1**)
Genes (5): RHOF CSTA MIA RAB25 MND1

Column: EMS85527-supplement-Supplementary_tables.xls-Supplementary_Table_4-Unnamed_227
Caption: cancer, which shows long latency periods before relapse27 (Fig. 3d – genes listed in **Supplementary Table 1**)
Genes (6): RAD1 ADTRP APOOL ARHGEF6 ATP6V0A4 COL4A1

Column: EMS85527-supplement-Supplementary_tables.xls-Supplementary_Table_4-Unnamed_228
Caption: cancer, which shows long latency periods before relapse27 (Fig. 3d – genes listed in **Supplementary Table 1**)
Genes (6): RRM2 RRAD ADTRP CAP1 S100P EDN1

Column: EMS85527-supplement-Supplementary_tables.xls-Supplementary_Table_4-Unnamed_229
Caption: cancer, which shows long latency periods before relapse27 (Fig. 3d – genes listed in **Supplementary Table 1**)
Genes (6): MIF4GD RGCC TRIP13 ERCC4 PLAU KIF2C

Column: EMS85527-supplement-Supplementary_tables.xls-Supplementary_Table_4-Unnamed_230
Caption: cancer, which shows long latency periods before relapse27 (Fig. 3d – genes listed in **Supplementary Table 1**)
Genes (6): MIS18A SVEP1 SENP6 RAD50 NHS LMO4

Column: EMS85527-supplement-Supplementary_tables.xls-Supplementary_Table_4-Unnamed_231
Caption: cancer, which shows long latency periods before relapse27 (Fig. 3d – genes listed in **Supplementary Table 1**)
Genes (5): RAF1 CLTRN CHEK1 TUBB2A KRT6A

Column: EMS85527-supplement-Supplementary_tables.xls-Supplementary_Table_4-Unnamed_232
Caption: cancer, which shows long latency periods before relapse27 (Fig. 3d – genes listed in **Supplementary Table 1**)
Genes (6): PNISR FANCI TEAD4 TRIM36 RANBP1 STEAP3

Column: EMS85527-supplement-Supplementary_tables.xls-Supplementary_Table_4-Unnamed_233
Caption: cancer, which shows long latency periods before relapse27 (Fig. 3d – genes listed in **Supplementary Table 1**)
Genes (6): DERL1 RANBP2 EIF3K TCEAL2 RNASEH2A PAX7

Column: EMS85527-supplement-Supplementary_tables.xls-Supplementary_Table_4-Unnamed_234
Caption: cancer, which shows long latency periods before relapse27 (Fig. 3d – genes listed in **Supplementary Table 1**)
Genes (6): CCN1 C1orf74 PDCD4 PBK SCAND1 RBKS

Column: EMS85527-supplement-Supplementary_tables.xls-Supplementary_Table_4-Unnamed_235
Caption: cancer, which shows long latency periods before relapse27 (Fig. 3d – genes listed in **Supplementary Table 1**)
Genes (6): RCC1 ERC2 NDUFS8 PCNA SKP2 ALG5

Column: EMS85527-supplement-Supplementary_tables.xls-Supplementary_Table_4-Unnamed_236
Caption: cancer, which shows long latency periods before relapse27 (Fig. 3d – genes listed in **Supplementary Table 1**)
Genes (6): DSG3 MYL9 NCAPH RPS5 RGS14 MAP3K20

Column: EMS85527-supplement-Supplementary_tables.xls-Supplementary_Table_4-Unnamed_237
Caption: cancer, which shows long latency periods before relapse27 (Fig. 3d – genes listed in **Supplementary Table 1**)
Genes (6): CHD2 PHGDH PDIA4 FXYD3 FHDC1 RLBP1

Column: EMS85527-supplement-Supplementary_tables.xls-Supplementary_Table_4-Unnamed_238
Caption: cancer, which shows long latency periods before relapse27 (Fig. 3d – genes listed in **Supplementary Table 1**)
Genes (5): YPEL2 RNF4 LIFR KNSTRN EML2

Column: EMS85527-supplement-Supplementary_tables.xls-Supplementary_Table_4-Unnamed_239
Caption: cancer, which shows long latency periods before relapse27 (Fig. 3d – genes listed in **Supplementary Table 1**)
Genes (6): APCDD1 MICAL3 SMIM7 RNF41 MFGE8 CCNB1

Column: EMS85527-supplement-Supplementary_tables.xls-Supplementary_Table_4-Unnamed_240
Caption: cancer, which shows long latency periods before relapse27 (Fig. 3d – genes listed in **Supplementary Table 1**)
Genes (6): SPRR2B CDCA3 FAM89B CEMIP RNMT MFAP5

Column: EMS85527-supplement-Supplementary_tables.xls-Supplementary_Table_4-Unnamed_241
Caption: cancer, which shows long latency periods before relapse27 (Fig. 3d – genes listed in **Supplementary Table 1**)
Genes (5): PLPP5 RPL14 CHCHD10 IFI44 TNFAIP3

Column: EMS85527-supplement-Supplementary_tables.xls-Supplementary_Table_4-Unnamed_242
Caption: cancer, which shows long latency periods before relapse27 (Fig. 3d – genes listed in **Supplementary Table 1**)
Genes (5): TYMS RPL18 TAGLN HINT1 UTRN

Column: EMS85527-supplement-Supplementary_tables.xls-Supplementary_Table_4-Unnamed_243
Caption: cancer, which shows long latency periods before relapse27 (Fig. 3d – genes listed in **Supplementary Table 1**)
Genes (5): GCNT1 SPARC RPL23 SAT1 C15orf61

Column: EMS85527-supplement-Supplementary_tables.xls-Supplementary_Table_4-Unnamed_244
Caption: cancer, which shows long latency periods before relapse27 (Fig. 3d – genes listed in **Supplementary Table 1**)
Genes (6): MAOA GPR107 MRPL23 KIF14 REG1B ROPN1

Column: EMS85527-supplement-Supplementary_tables.xls-Supplementary_Table_4-Unnamed_245
Caption: cancer, which shows long latency periods before relapse27 (Fig. 3d – genes listed in **Supplementary Table 1**)
Genes (6): CPE RAD54B RPL23A CENPA YBX3 HIPK2

Column: EMS85527-supplement-Supplementary_tables.xls-Supplementary_Table_4-Unnamed_246
Caption: cancer, which shows long latency periods before relapse27 (Fig. 3d – genes listed in **Supplementary Table 1**)
Genes (6): CDH2 SLC44A2 ABCA12 RPL28 CDC34 MCM5

Column: EMS85527-supplement-Supplementary_tables.xls-Supplementary_Table_4-Unnamed_247
Caption: cancer, which shows long latency periods before relapse27 (Fig. 3d – genes listed in **Supplementary Table 1**)
Genes (5): CDK6 FGFR1 RPL3 IL33R DSG3

Column: EMS85527-supplement-Supplementary_tables.xls-Supplementary_Table_4-Unnamed_248
Caption: cancer, which shows long latency periods before relapse27 (Fig. 3d – genes listed in **Supplementary Table 1**)
Genes (6): TDRD9 RPL32 GAS1 PRC1 HS3ST1 SYTL4

Column: EMS85527-supplement-Supplementary_tables.xls-Supplementary_Table_4-Unnamed_249
Caption: cancer, which shows long latency periods before relapse27 (Fig. 3d – genes listed in **Supplementary Table 1**)
Genes (6): CLEC3B RPL35A MT1F COL4A3 TPM2 PDP1

Column: EMS85527-supplement-Supplementary_tables.xls-Supplementary_Table_4-Unnamed_250
Caption: cancer, which shows long latency periods before relapse27 (Fig. 3d – genes listed in **Supplementary Table 1**)
Genes (6): PDE10A RPL37 PPARA UBASH3B PKMYT1 KRT6B

Column: EMS85527-supplement-Supplementary_tables.xls-Supplementary_Table_4-Unnamed_251
Caption: cancer, which shows long latency periods before relapse27 (Fig. 3d – genes listed in **Supplementary Table 1**)
Genes (6): SAMD1 SLIRP RPL7 AZGP1 KLK10 HEG1

Column: EMS85527-supplement-Supplementary_tables.xls-Supplementary_Table_4-Unnamed_252
Caption: cancer, which shows long latency periods before relapse27 (Fig. 3d – genes listed in **Supplementary Table 1**)
Genes (6): AP1AR SLC39A2 WWC1 TIMELESS DNER RPLP1

Column: EMS85527-supplement-Supplementary_tables.xls-Supplementary_Table_4-Unnamed_253
Caption: cancer, which shows long latency periods before relapse27 (Fig. 3d – genes listed in **Supplementary Table 1**)
Genes (6): KLK7 RPLP2 LRR1 HYAL4 MMP28 PDLIM2

Column: EMS85527-supplement-Supplementary_tables.xls-Supplementary_Table_4-Unnamed_254
Caption: cancer, which shows long latency periods before relapse27 (Fig. 3d – genes listed in **Supplementary Table 1**)
Genes (6): AMY1A TMEM158 HIP1 YAP1 RPS11 GTSE1

Column: EMS85527-supplement-Supplementary_tables.xls-Supplementary_Table_4-Unnamed_255
Caption: cancer, which shows long latency periods before relapse27 (Fig. 3d – genes listed in **Supplementary Table 1**)
Genes (5): RPS12 SPN FYN FSCN1 DNMT1
